Paper: PMC7646981
Gene lists read by software from the paper's tables and supplementary files (Rummagene). Names were converted to human gene symbols, whatever the organism studied; row order is not kept.

Column: mmr-22-06-5262.nxml--Gene
Caption: for 1 min. The sequences of the primers used for qPCR are presented in **Table I**  Sequences of primers used for reverse transcription-quantitative PCRβ-actinNDUFA1NDUFA2NDUFA13Mn-SODPGC-1αNRF1NRF2
Genes (5): NRF1, NDUFA13, NDUFA2, SOD2, NDUFA1
